Paper: PMC5494233
Gene lists read by software from the paper's tables and supplementary files (Rummagene). Names were converted to human gene symbols, whatever the organism studied; row order is not kept.

Column: APJCP-18-1169.nxml--Gene_symbol
Caption: that 50% of them were nonsynonymous mutations comprising 15 missense and one frameshift mutation (**Table 3**)  Details of 32 Variants Identified in Four ALL CasesTAL1AFF3GLI2SP140GATA2BCL6SMAD5NSD1KMT2CNBNCDH17NOTCH1NFKB2CDX2*FLT3*PMLNOTCH3MOV10L1
Genes (16): AFF3 BCL6 CDH17 GATA2 GLI2 KMT2C MOV10L1 NBN NFKB2 NOTCH1 NOTCH3 NSD1 PML SMAD5 SP140 TAL1
